Paper: PMC7313393
Gene lists read by software from the paper's tables and supplementary files (Rummagene). Names were converted to human gene symbols, whatever the organism studied; row order is not kept.

Column: v1.xml-Table_2-of_TNBC_cases
Genes (22): ADGRG4, AFF2, ARID1A, ARID2, ATR, BRCA1, COL6A3, HMCN1, KIF4A, KMT2A, KMT2C, KMT2D, MDN1, NCOR1, PIK3CA, RYR2, SYNE1, SYNE2, TP53, UBR5, USH2A, USP9X

Column: v1.xml-Table_3-of_TNBC_cases
Genes (12): CCNE1, CDKN2A, CREBBP, EGFR, ERBB2, ETV6, FGFR1, INPP4B, MYC, PIK3CA, PTEN, TP53
